Source: Rummagene, which extracts columns of genes from supplementary tables. Genes are given as human symbols even where the study used another organism, and not in the table's order.

Genes (12): CCL5 CDX2 DEFB1 FOXA1 GAPDH IL10 LBP MUC2 MUC4 MYD88 TLR2 TLR4
Column: Data_Sheet_1.docx-0-List_of_genes
Caption: sticking to the ileal mucosa was checked in different growth media (n = 3) (**Supplementary Figure 1**)  Click here for additional data file

Paper: PMC9235405
